Paper: PMC10851762
Gene lists read by software from the paper's tables and supplementary files (Rummagene). Names were converted to human gene symbols, whatever the organism studied; row order is not kept.

Column: sj-docx-1-cll-10.1177_09636897241226737.docx-0-Antigen
Genes (8): ALCAM, CD14, CD276, CD34, MCAM, NT5E, PTPRC, THY1

Column: sj-docx-1-cll-10.1177_09636897241226737.docx-1-Target_DNA
Genes (6): CD74, HLA-A, HLA-DQB1, HLA-DRA, HLA-DRB1, SRY
